Gene lists read by software from the paper's tables and supplementary files (Rummagene). Names were converted to human gene symbols, whatever the organism studied; row order is not kept.

Genes (175): ABCA12 ADAM12 ADAMTS9 ADAR ADGRB3 ADGRE2 ADGRV1 ALKBH8 ANKFN1 ANKRD13C ARB2A ARHGAP8 ASCC3 ASTN2 ATP10A B3GAT2 BCAS3 BIRC6 CA12 CACNA2D1 CAMSAP1 CAMTA1 CARMIL1 CARS2 CCSER1 CDKAL1 CELF2 CEMIP CHMP3 CHN2 CHUK CNIH3 COL15A1 COL24A1 COL5A1 COL6A5 COL6A6 CSMD1 CSNK1A1 CTH CTNNA3 CTNND2 DCAF13 DCC DDX18 DENND5B DHX32 DLEC1 DMD DNAJA2 DOCK7 DOK7 DPP6 DYNC2H1 EBNA1BP2 EIPR1 ELF1 ELMO1 ELOA EVA1A FAM13C FARP1 FBXO15 FBXO9 FGD5 FGD6 GABRB3 GALNT2 GRID1 GRID2 GRIP1 GRM5 GRM6 GTF3C2 HDAC4 HERC1 HOMER1 HTT IGF1R KCNIP4 KCNMA1 KIF13B KIF20B KLHL28 LINGO2 LRRC4C MACROD2 MAD1L1 MAGI1 MAML2 MEIS1 MGAT4C MMP12 MPC1 MUC13 MVB12B NAA16 NAALADL2 NCKAP5 NDUFAF2 NECTIN3 NELL2 NEO1 NRDE2 NRXN1 NTNG1 NUP210 OBSCN PAFAH1B1 PALM2AKAP2 PAX5 PCCA PIGN PIK3C2G PLAA PLCG2 PLEKHG7 POLR2B PPP2R2A PRIM2 PRKCE PSMD13 PTPN21 PTPRE RASGRF1 RBFOX1 RFX3 RGS12 RILPL1 RNF175 RSRC1 RXYLT1 SDK2 SEMA3E SERPINB11 SERPINB5 SEZ6L SH3RF1 SHISA6 SHROOM2 SIPA1L1 SLC10A7 SLC16A7 SLC2A9 SLC6A14 SLC6A20 SLMAP SMYD3 SNX29 SORCS1 SORCS2 SOX5 SUMO1 SYT14 SYT2 TAFA1 TDRD10 TENM3 TMC5 TMEM132C TNNT2 TOX2 TRAPPC9 TRIM37 TRPC3 TUBGCP4 UNC79 USP28 VPS4B WDFY4 WEE2 WNT3A ZNF280B ZNF385D ZNF469
Column: 42003_2025_7978_MOESM4_ESM.txt--Name

Genes (368): ABCB11 ABLIM2 ABO ACTR1B ADAM18 ADAMTSL1 ADAMTSL3 ADGB ADGRB3 ADK AFF3 AGBL4 ALMS1 ALOX5AP AMELX ANK1 ANK2 ANKRD44 ANKS1B ANO3 ANO6 ANTXR1 AOAH AP1AR ARFGEF1 ARHGAP15 ARHGAP44 ARHGAP6 ASB17 ATE1 ATP2A2 ATP8B1 ATRNL1 B3GALT1 BASP1 BCKDHB BRWD3 CA10 CACNA2D1 CACNB4 CADPS2 CAMTA1 CC2D2B CCDC141 CCDC178 CDH12 CDH18 CDH20 CDK14 CDK6 CDKAL1 CEBPZ CEMIP CENPU CFAP47 CFAP70 CHUK CIMAP2 CLDN14 CLDN34 CLK4 CLSTN2 CNBD1 CNOT12 CNTN5 CNTNAP2 COL11A1 COL12A1 COL4A4 CPE CPQ CRADD CREB5 CSDE1 CSNK1A1 CSRNP3 CTNNA2 CTNNA3 CTNND2 CYYR1 DCC DDX18 DES DIPK1A DLG3 DLGAP2 DMD DNAH5 DNAJC18 DNM2 DOCK1 DOCK9 DPCD DPP10 DPP6 DPYD DYSF EFCAB11 EFCAB6 EIF1 EIF4A2 EIF5B ELOVL5 ELP3 ENTPD4 EPHA6 EPHB4 ERBB4 ERICH1 EXOC4 EYS FAM135A FAM13A FAM163A FAM184A FAM221A FAM50A FANCL FARP1 FBN2 FBP2 FBXL13 FBXL17 FBXO25 FGF14 FHIT FIG4 FKTN FMN2 FOXP1 FRMD3 FRMD4A FSIP2 FZD3 GABRA4 GABRB3 GABRG2 GABRG3 GALC GALNT13 GALNT16 GALNT18 GALNT2 GALNTL6 GIMAP8 GLRA3 GNAI1 GNE GPC5 GPN1 GPR39 GRAMD2B GRIA4 GRM7 GUCY2C HBP1 HLCS HMCN1 HOOK2 IER3IP1 IFITM10 IKBIP IL1RAPL2 ILF3 INTS12 IYD JADE3 JHY KALRN KASH5 KAT2B KAT6B KAZN KCNIP4 KCNJ10 KCNJ16 KCTD8 KDM6A KHDRBS2 KIFBP KLF12 KLHL1 LAMA3 LARP4 LCLAT1 LDB2 LGR5 LHFPL6 LNPEP LRAT LRP1 LRP12 LRP1B LRRC49 LTA4H MACF1 MAD1L1 MAGI1 MAPK10 MARK1 ME1 MED27 MGRN1 MKLN1 MRPL22 MRPS24 MTSS1 MYH9 MYO16 MYO6 MYOCD MYRFL NAALADL2 NAV2 NCMAP NDUFAF2 NEDD4L NEK10 NELL1 NIPBL NKAIN2 NLGN1 NLGN4X NMT1 NOXRED1 NRG1 NRXN1 NRXN3 NT5E NTM NUP98 NXN NXPE2 OBSCN OFD1 OGDH OTOF OTOGL P4HA1 PAMR1 PCBP2 PCBP3 PCCB PDE4D PDE6D PDE7A PEX2 PGR PHACTR2 PIK3C2G PIK3CB PLD5 PLEKHH2 POLK PPARGC1A PPP1R9A PPP2R2B PRDM15 PRDM2 PRELID2 PRIMA1 PRIMPOL PTPN21 PTPRD PTPRM RAD50 RASGEF1C RBFOX3 RBMS3 REC114 RELCH RFTN1 RFX3 RIMS2 RIPK2 RNF38 RNLS ROR2 RORA RPL28 RPS6KA2 RYR2 SACM1L SBF2 SCAP SCUBE2 SELENOI SEMA3A SEMA3E SEMA5A SEPTIN11 SERPINB5 SEZ6L SHROOM2 SIK3 SIRPA SKAP2 SLC24A3 SLC66A2 SLC8A1 SLC9A9 SLCO1A2 SLCO2A1 SLX4IP SMAD1 SMYD3 SNTG2 SNX29 SNX3 SPATA2 SPIDR SPON1 SRD5A1 SRI SRPX ST6GALNAC3 STAB2 STAT4 STK32B STXBP6 SUGCT SWAP70 SYCP1 SYNDIG1 SYNE1 SYT1 SYT14 TBC1D22A TBL1X TDRD7 TENM3 TENM4 TFDP2 THSD7B TMEM182 TMTC2 TMX4 TNNT2 TNR TOP1 TRAK2 TRIM55 TSHR TSLIG3B TSNARE1 TSPAN15 TTC23 TTLL5 UNC13C UNC5C UROS USP9X VPS4B VWA8 WDPCP WDR70 ZFAT ZFHX4 ZFPM2 ZFX ZMYND8 ZNF280B ZNF385B ZNF385D ZNF407 ZNF557 ZNRF3 ZP4
Column: 42003_2025_7978_MOESM5_ESM.txt--Name

Paper: PMC11994783
